Gene lists read by software from the paper's tables and supplementary files (Rummagene). Names were converted to human gene symbols, whatever the organism studied; row order is not kept.

Genes (10): ABL1, EGFR, FYN, HIF1A, KDR, LCK, LYN, MAPK1, MAPK3, SRC
Column: Table6.docx-0-Name

Paper: PMC12832792
